Source: Rummagene, which extracts columns of genes from supplementary tables. Genes are given as human symbols even where the study used another organism, and not in the table's order.

Genes (469): FCGBP, HLA-DQB1, DGKI, CPVL, CTSE, VCX3A, PHGR1, EVPLL, LGALS9B, UCN2, PXDN, MDGA1, CLDN11, GLP2R, SH2D1B, OAS1, C5orf46, MMP12, LTB, KCTD15, INHBA, LIPG, DTNA, NOTCH3, TNFSF4, TRPC4, IGFBP5, PRSS23, LRRN2, SSX2B, EFCAB3, GALNT18, TGFB2, SCN3A, LRRN1, LRRTM1, HS3ST3B1, SH3BGRL, SHOX2, CFB, PLEKHA4, PCDHAC2, ADD2, SERPINA1, COL4A4, WIPF1, IFIT1, MAGEB6, SPINK1, RERG, ANKRD2, HSPB8, MX2, FAP, CD101, RIBC2, TAF7L, TAFA2, CD96, KCNJ8, BAMBI, HS3ST3A1, CD36, BMP3, GKN1, TNC, LGALS9C, CEMIP, LUZP2, RASGRP1, IQSEC3, SPNS2, SERF1A, IL32, TFF1, IFI27, SPRY1, FOLH1, EDN1, ADAMTS6, OVGP1, ZBTB7C, NCF2, AOC1, SMOC1, GDF6, ITM2A, SYNPO, SCEL, CSF2, EDNRB, ITGA1, ZNF418, ITGB2, CALHM6, BIRC7, PTHLH, ID4, KRT81, NEXN, PGBD3, ESRRG, BCHE, SLC2A13, DNAH2, KLHDC7B, MMP13, STEAP2, DHX58, RNF144A, SGPP2, ZIK1, ABCB1, MPPED2, HERC6, MOGAT2, MYOCD, ACP3, CHST3, GYG2, KRT23, S100A9, GRIK1, CDH13, CCDC106, CLCNKA, PTX3, SSX5, MAP1B, IFI35, TENM3, ETV1, EVA1A, PARP9, XAF1, MX1, MUC16, PLCXD3, ELFN2, PLCB1, CXCL10, COL4A3, SLC16A4, GULP1, LCN2, MUC19, FAM110B, IFI44L, TAGLN, ATOH8, DCAF4L2, SEL1L3, KCNAB2, CMPK2, SLC40A1, ADGRL2, ALPK3, ATP5MF-PTCD1, DUSP6, MMRN2, NOMO1, GRB10, IRF7, CEACAM6, DEPTOR, ARHGEF9, IFI6, IGF2BP2, MGLL, HELZ2, PARP11, H4C11, CPZ, ABHD14A-ACY1, PCSK9, SEMA5B, CD302, SLAMF7, VCAN, SLC7A2, APCDD1, ADGRL3, STEAP1, DMBT1, BICC1, MSN, PRR15L, HPGD, FHAD1, CCDC85A, GABRG2, SLC28A3, PKD1L1, ETV4, ADCY5, GBP1, LGALS9, OLFM2, LARGE1, ARHGAP28, ELF5, CGB3, CEACAM5, THBS1, SSX4B, RNF150, SLC15A1, C1S, PCDH10, CHN2, ISG15, CXCL11, ART4, PLA2G4D, COL3A1, FAM133A, SCIN, SULF1, ZPLD1, TMTC2, LMO2, DUSP14, LRP12, LIFR, LILRA4, GADD45A, NLRP1, PADI4, TFR2, CPS1, IGF2, RPL17-C18orf32, FSTL3, KIRREL1, PDE10A, PTGER3, SRPX, LAPTM5, FABP4, SERPINA3, OLFM4, CCDC184, SLC1A6, GSTM4, FILIP1L, DISC1, HSFX1, COL5A1, ITLN1, DYRK4, P2RY6, RARB, IFIH1, AMPH, USP18, EPSTI1, NLRC5, SOCS2, LAP3, WNT5B, FSBP, CP, CDH2, ITGAL, GPAT3, KCTD16, DCP1B, ARPC4-TTLL3, SYBU, NNMT, ITGB3, LHFPL1, SPOCK3, CYP3A7-CYP3A51P, SSX7, JAKMIP2, CDH10, STAT1, PDCD1LG2, CPEB2, CA9, FBN2, RADIL, SIGLEC14, TNF, APLF, NCMAP, GLRA3, OASL, FMC1, FOSB, USH1G, PALMD, TLDC2, SPTSSB, NCAM2, PODXL2, ISG20, CNTN1, TP53TG3F, RSAD2, WFDC3, CAPN6, CD177, PTN, ADAM8, SACS, EPHA3, TNFRSF19, CYP3A5, AGR2, STC1, THBD, PLGLB1, GABRB3, WASF3, RXFP1, ZMYND15, SYNJ2BP-COX16, GALR2, IFITM3, SIGLEC6, SSX1, PLA2G2C, TP53TG3D, MMP16, NDST4, HS3ST2, HMGA2, HERC5, TGM5, AZGP1, GAS2L2, PDPN, QPRT, COL16A1, ANKFN1, BARX2, WFDC13, RGS17, ST8SIA1, DHRS9, DPYSL5, GSTM3, TCF4, OAS3, CTAG2, EDAR, NELL2, MGMT, NPIPB4, GKN2, GJA1, DEGS2, SESN3, ADAMTSL4, SLFNL1, RAP1GAP2, ASB2, TSGA13, MYH15, AIM2, DPEP2, IFITM1, AGTR1, LUM, PLEKHS1, GPR63, ZNF415, ADGRE1, GJA5, CORO7, PRR16, SH3RF3, DNAJC25-GNG10, RHBDL3, EDA2R, MUC2, TNFSF14, SCD, AUTS2, SFMBT2, KRT5, NEO1, TNIK, SLC15A3, ATF3, ZBP1, PREX2, VNN1, TOX, HEY1, DDX60, LRRC38, LAIR1, PLXDC2, UBD, ANKRD63, RIGI, SNCAIP, HLA-DRB1, TMEM156, CEACAM7, OAS2, TMEM45B, C1QTNF1, RET, GLIPR1, CDH26, VASN, SLC6A14, DDX60L, PCDHA12, REN, FRAS1, CPAMD8, FAM156A, ZNF750, PRR5L, CCR1, IL7R, SLC1A7, STAC, NAALADL2, LRRC26, FAM43B, CGB8, BMP2, IFIT3, HS6ST3, MRAP2, CSAG3, PLSCR1, TAGAP, WNT4, ARHGAP40, DBP, ITGAM, PHOSPHO2-KLHL23, ANKRD1, SERPINE1, DUSP1, FGF2, AMTN, IRF9, SMCO3, CCN1, KLKB1, PEAR1, KRT17, NRP1, MEGF6, SCNN1B, CDH6, IL6, TH, SEMA6A, ABCA6, KRT4, AK4, IFI44, ROBO1, SPAG17, RAI2, PID1, SH3GL2, DAB2, C4BPB, MGP
Column: can-22-2485_supplementary_data_suppst3.xls-DEGs-Other_Gene_ID
Caption: Supplementary table ST3  Click here for additional data file

Paper: PMC10236158
